Source: Rummagene, which extracts columns of genes from supplementary tables. Genes are given as human symbols even where the study used another organism, and not in the table's order.

Genes (1999): OGFRL1 PGAM2 ADGRG2 SH3TC1 FCHO2 DKK3 SDK2 SHC1 PLOD3 OLR1 TYROBP CYP27B1 SERPINH1 NEU1 AFF3 TNFSF13B SFRP2 GGTA1 HSPB2 DNAH17 PRSS23 CLGN ZNF677 LCP2 IL2RB GREM2 FNDC4 GNE RIPOR3 TECR ADA TMEM238L ATP6V0A4 CRIP2 ACACB FAM13C CARD10 DIO2 C11orf24 SCGB3A1 LY96 NIPAL2 AGFG2 KIF18A FCRL5 PCDHB14 FMNL2 ADAM12 CCM2 TNNC2 LPCAT1 MAD2L2 ABRA DRC9 SACK1A PI15 ZNF493 CSPG4 ICAM1 CEACAM7 RHBDL2 CKS1B CCL2 PPM1L PIGN CST7 TCEAL2 EIF2AK2 CDK4 DCXR TMOD3 MEIS2 MMP3 IGSF6 STAU2 RAB20 PADI1 USP54 DUSP6 COL4A6 FAM3B IGFL2 AURKA MUCL1 NR3C2 CDYL2 RAC2 FAM107A F2RL2 NRIP1 TGFBI GRAMD1C SPON1 STON2 PRXL2C C1QC FCGBP TMEM44 TJP3 ERMP1 PKIA ANTXR1 IL20RA ELOVL4 CIMAP2 TFF1 SLC38A5 AR CLEC4A IRF9 MBOAT2 KLHDC8A HOXD10 BID IFIT2 CXCL14 DENND2D POSTN LAMB4 UBASH3B RNASE4 TPM1 NUCB2 TENM3 C15orf62 APOE FUT8 F2R SHROOM3 SYNPO2L CAB39L SNX10 EVA1A FIBIN PDE4B CLCA4 COL1A1 FUT2 PLA2G2A GEM NUDT12 GCNT2 TREM1 ZNF431 RAI14 TDO2 FCGR2A IRX4 C5AR1 ITPR3 CMPK2 CCL21 KLF7 LCE2B PPP1R3C ENTPD5 ACAA1 EHF PSCA ALDH5A1 DORIP1 TMEM185B PLAC8 RNASEH2A CTSL AMPD1 TGM1 EPHX2 TLE2 ENO3 PGD TNC CXCL10 CSRP3 MAPK3 XAF1 TYRO3 ETNK2 TMEM184B TOX3 TEAD4 TNFRSF9 NAV1 ATP10B SCGB2A2 GAS7 CD24 KALRN ABI3BP SRPX IGFBP7 ERO1A SYT8 TAP1 PLOD2 MEX3D RSAD2 DRAM1 UBL3 PPP1R1B PDE7A KIF23 BASP1 MYH2 TMPRSS4 SSBP2 LY6K PPP1R14C UPK3B DHRS1 ARHGAP6 ACADSB GPRASP1 ITGA9 SLIT2 SLC25A32 MECOM ITGA3 PARP14 DDAH2 HTRA3 PIM2 AADAC COL12A1 C6orf141 KYNU LEMD1 TPST1 ZNF395 ANGPT2 NSUN7 ITGA1 MYO1B MMP7 WDR72 NCOA1 AQP9 THBS2 CBLB LBH PGAP3 DTL FBXO3 ANGPTL1 TMEM80 SPTBN2 ACAT1 ANKRD6 ADSS1 COPZ2 RAB23 LMO7 IGK SPARC CACNA2D3 STRADB ALDH1L2 DIPK1A FAM149A FRZB SLC2A3 SLC15A3 CERCAM ECM1 COL1A2 ARSJ RHOBTB1 VIT RASSF9 SCG2 GRHL3 CPEB3 TP53INP2 PRR5L PRIMA1 CDC45 OPLAH ZIC2 PGM5 STX19 SOX4 PMEPA1 GPRC5B IL33R BCKDHB KRT23 CCN1 RNASE7 BBIP1 FMO1 SORBS2 JAG2 UHRF1 DNAH5 RGS20 PPP1R18 ATP2A1 ACP3 ATP13A4 FOLR1 LAMB1 WFDC5 RCN3 H2BC12L TCAP CYP2R1 GMDS ECRG4 CDKN3 COL6A2 FAM20C LRRC15 EEIG1 MMD PPCDC STC2 CTSK NFIA RASGEF1A MYH11 RUNX3 PHC2 LAMA3 SFXN3 MMRN1 UNC13B WIF1 PAQR8 TTC7B ARK2N NME7 GSTM5 CLSTN1 GKAP1 GALNT2 KLK12 ALAD TNNC1 RUVBL1 COL27A1 MX1 NYNRIN LNX1 SPP1 KRT13 BCAS1 GPX8 CRISPLD2 NREP GPX7 ARTN TP63 RHOC PLA2G12A MYL11 MACC1 MYC EEF1A2 GZMB BTG1 DUOX1 HSPB8 ATP6V1C2 SLC24A3 ALDH1A3 AIFM2 RIN2 SCGB1D2 TFEC MTMR10 TK1 GPR39 MAGEA12 PDPN LYVE1 SLC16A9 DENND2C BSG SLC16A6 DUOXA1 HAS2 STN1 SLC11A2 MDK CD109 EMP2 C3AR1 THBS1 AKR1B1 ITGA5 SAMD5 MAOB MICB NBEA CTTNBP2 HSD17B6 ANKRD37 OASL ID3 MYO10 RIPK4 TNFRSF10B NHERF1 ARRB2 APMAP CNPPD1 C6orf58 SVIP UPK1B GLIPR1 ZBTB7C PHC1 FCGR3B KIF4A FJX1 TCP11L2 HAPLN3 ISG20 HMGCS2 SUOX FCGR2C FCER1G VSIG2 PLCD1 SLC26A2 PLEKHH2 LHFPL2 PDGFC GCHFR EVPL NDRG2 C1QTNF6 S100A7 CDKN1A FST CCNG2 AOC3 ACOX3 CYP4B1 SLC60A1 NLRX1 RPL39L NICOL1 ERBB3 COL6A3 FZD6 EPPK1 IFI35 ITGB2 MUC20 ETFDH HOXD11 CTSC GPR157 MS4A7 ABLIM3 CEBPB PTGIS BNC1 APOL4 SMOX FAT1 SMTN DCBLD1 ERVMER34-1 STAT2 CASQ1 PITX1 ZNF281 MYOM1 SPNS2 COXFA4L3 CYP27C1 DSG2 PLCB4 CYP2C9 PCDH17 RAB25 MET SEMA3G PLAU COL3A1 SFRP1 WFDC12 CD80 LAPTM4B PSTPIP2 PLAAT1 PLPP4 EXPH5 CLMP PPP2R2A NETO2 MYOZ3 TMEM178A FXYD6 PRADC1 KDELR3 FETUB BTNL9 SYNGR1 NEFL ACOT9 SECISBP2L MTHFD2 CHST11 FAM171A1 NKX3-1 FYB1 AGTRAP CAMSAP3 CLDN4 IRX2 ACTN1 CEMIP POU2AF3 RAB31 RMND5B MUC15 LMOD1 S1PR5 FIG4 FN1 APOLD1 TMEM255A CILP MFAP2 ASPRV1 TRDN HEPH C1orf115 SLC25A4 SLURP1 SMYD3 FHOD3 ADIRF STAT4 CYP2J2 LPIN1 CRYBG2 SLC39A6 ABAT TWIST2 PAX1 MACROD1 APOL1 LRRFIP2 HTRA1 PAMR1 RELB CARD16 CDC25B MUC1 CEP126 KLF8 IL36A LTBP1 GLTP CD53 ENG CHST3 CRTAC1 EPHB2 STARD3NL SH3PXD2B LCE3D ITGB1 SNAPC1 COL8A2 TRAM2 RAB32 PTGFRN KAZN MALL RELCH RBP1 ZG16B ALDH3A1 VAV3 MGST1 HOXC10 CYTIP C1QB FSCN1 TNNI2 SCEL CYP4F12 GLS KLK13 CXCL1 PCDH7 DOP1B KLHL41 GPR176 CCL4 RIGI KANK1 DHRS11 ATOSA BSPRY NID2 ADRB1 FMO2 CLDN11 DENND4C IRF7 ATP1A2 EHD2 ABLIM1 ZNF704 CALD1 MFHAS1 GALNS NTN4 SCNN1B IGFBP5 ALDH6A1 CYP24A1 STRBP LYPD3 FNDC1 TJP1 MYBL2 PLOD1 ZNF91 LPAR5 SETMAR PIM1 GJA1 RBM20 SERPINE1 RNF213 STC1 RHOBTB3 PRDX6 BEX4 SLA PGM2L1 IGF2BP3 FAM221A CFB CCN6 SDR16C5 AEBP1 ZNF662 CCL11 CFAP251 MPC1 GALNT5 REEP1 TRIP13 MMP14 PRR15L GPT2 EXO1 THEMIS2 OIP5 DDIT4L CHST15 TRIM22 SLC16A10 MZB1 RAET1E CAMK2N1 ZNF273 TNS4 IRAG2 RUNX2 ALDH3A2 TRIM7 ADAM8 MLLT11 CCDC102B FAM3D HSBP1 MGP MUC4 SIAE KRT14 SPINK6 ALKBH7 SIGLEC10 SKIL PTN LRP8 SEMA3C BICD1 EFHC2 TMEM120A GPR153 JAK3 PTX3 TTC22 COL16A1 PIP HOXC6 MGST2 EPHX3 PDGFA GNB4 KRT78 AJUBA WFDC2 ACKR3 LCK CRCT1 CGN ZDHHC21 MYH6 PRELP PEG3 UBE2T FBLIM1 TPBG B3GALT5 GPR68 NANOS1 CCN4 SLC39A14 LARP6 DNASE1L3 CLIC3 ODC1 TGFB3 EGLN3 PAQR5 IGLL5 TMEM79 PRAF2 PROM1 TTC9 COL4A5 SPINT1 ELF4 TPRG1 ELOVL6 IL36G CDH26 CLEC7A IRS1 PTPRZ1 EPN3 TXNRD1 MYL2 CARD18 INHBA CRYL1 RALGPS2 SLC35C1 PLLP BTG3 FBXO6 GPD1L PAPPA GGT6 CALB2 MYO5C AGR2 MUC5B VPS37B TRNP1 NR2F1 SLC39A4 SACK1D CITED2 RBP7 RAI2 MXRA5 EMILIN2 CLDN10 PNLIPRP3 SERPINB4 ARLN BGN BUB1 PDE8B POGLUT2 WDR54 TLR5 LCN2 DEGS2 TNFAIP6 COX7A1 PLXNA1 PITX2 SIRPA IL18 SOCS3 APOD RGS4 P3H1 ASAP3 DEPTOR ADIPOQ FLRT3 CXCL17 CRABP2 BST2 SERPINB13 HEYL AFDN ESPL1 EPB41L3 ISM1 IL32 ABCA8 SLK TENM2 BMP2 RCAN2 DZIP1 KRT6B SERTAD4 ECHDC2 NRAP COBLL1 KRT80 FUT3 ANO1 MYOT CD163 DGAT2 CKAP2L VLDLR ZNRF1 ACTN2 GTSF1 RHCG KLK11 MYL1 FKBP5 PTGDS GLIS3 SOCS1 AZGP1 SPATA18 CDC6 IFI16 TTC39A CAPN14 MEOX2 XK CHSY1 DAPL1 COL5A1 DEPDC1B ZNF823 PPARGC1A AGR3 KRT16 ELF5 CHI3L1 TXN ZNF185 GSTA4 ALOX12 CFD EPHA1 CYSLTR1 RNF141 ALS2CL LRATD2 GPNMB SOSTDC1 MXD1 MSANTD3 IFI27 MSR1 USB1 SLC11A1 SUGCT CTSZ TCP11L1 CD274 FBXO40 KIF2C ATF3 OAS2 XPR1 SIX4 CA3 SMTNL1 ULK3 CYP4X1 CCDC71L ABTB3 P3H2 VCAN SAMSN1 SLAMF8 PGAP4 CREM FPR2 FOXQ1 XPA TNFAIP3 IL1B ADAMTS2 FAM43A SH3YL1 OSMR CCN2 TRIM2 KRT19 RAB11FIP1 PPDPFL CEACAM5 SLAMF7 ERBB2 MMP9 C7 PRNP ZMAT1 RIPK2 E2F3 COL4A2 SPRR2G PIK3C2B FOSL1 HMGB3 SBSN ECHDC3 TYMP HPSE CEBPD CLEC11A LY6D AQP3 CPA3 SYNPO2 TMEM138 BIRC3 CCL20 ASPA CP CAPN5 CWH43 GBP6 GPX3 PANX1 PLN HOXB7 AMIGO2 BPIFB2 LRRC2 PLAUR LDB3 CPXM1 CEP55 DDX60 LAMA1 RERGL APOBEC2 DUOX2 HSD17B8 KCNT2 ENAH BARX2 CLDN17 ENPEP PLAT SASH1 CLDN8 EMC1 CTSV COL6A1 GFRA1 P2RY14 TNFRSF11A BCL2A1 MAPK13 RASSF8 MANSC1 EHD3 SHISAL1 THY1 LOXL1 DHRS12 TNFRSF12A MYRIP PBX1 KIF14 FUT6 GALNT12 MT2A TSPAN7 DSE FGFBP1 MMP11 SLC15A2 SLC3A2 SLC2A12 SPOCK1 RIMS3 ADGRE2 ASPN STARD4 MARVELD1 CYP4F22 NDOR1 CHST9 LAIR1 FADD MLF1 CDCA5 EXT1 ACP5 KRT33A EIF5A2 SH2D5 FSTL3 TMEM40 HLA-A COL7A1 SCO2 IFI44L ATP6V0E2 MTCL1 GNAI1 FOXD1 CHEK1 MB GLI3 CD276 MAP3K9 PHLDB2 ZBED2 SYTL5 LRP12 IFITM2 C1QTNF7 ANOS1 OSR1 SMDT1 ARG1 CYP2E1 REEP6 CLIC6 SLC27A2 NUAK1 CDK6 ARPC1B BLNK CXCL12 SLC20A1 TC2N CBR3 ARHGAP20 PPDPF SLCO1B3 S100P GPRC5A NEK6 PRPF4 SMIM5 ADAMTS12 ZNF844 GDPD3 C3orf52 SULT2B1 ZNF697 NFE2L3 RHOD RHOB STK39 COL17A1 ALDH1A1 ARHGAP32 SHISA2 SLFN11 RNF128 LIFR CXCL2 HMGCS1 GPC3 BBOX1 TGM2 KANK4 LRRN4CL APP FLG2 SLC29A1 PLAC9 DNMT3B ELAVL2 C14orf132 LDOC1 EPSTI1 MICAL2 RAD51AP1 APOC1 SERPINB11 CCR7 COL4A1 NT5C2 STK17A SPAG16 LAMP3 PHLDB3 PGBD5 DPY19L1 MCM2 FXYD1 CRIP1 CALB1 IL17RD CAPN3 RBM47 EMILIN1 TMEM132A TNFSF4 HCLS1 TPSB2 SLC16A7 LY6E SULF1 FRY CSTB YWHAH POMGNT1 CEMIP2 TLR8 UBE2S PXDN SLC6A15 ADAMDEC1 MMP19 MSRA BEX2 AIM2 AIF1L FGD6 CD200R1 EPS8L1 NTS SMPD2 PTPRK GASK1B SLC38A6 DST PRTFDC1 MYCN CHAC1 DOCK9 SCGB1A1 PRR5 GSTA1 CSGALNACT2 KIAA0232 ADH1B TLR2 MYL5 FAXDC2 ARHGAP27 RTKN KLHL5 SLC7A8 FLNA ZDHHC11 STOX2 TTYH3 SERPINB6 ADH7 VANGL2 CNFN ADAP2 LRRC8D KRT4 RGMA RAVER2 AFAP1L1 ESRRG MAGEA4 BCL11A SFMBT2 SORT1 TMEM158 CD1A CD86 RASSF5 CXCL6 ARB2A TMEM100 TGFBR3 ACTA1 TMC4 DCT KIF26B IVNS1ABP GOT1 TYRP1 BLVRB PLEK2 CLU VSIG10L SRGN COQ8A CAV2 SUSD4 GZMA SLC44A3 SH3GLB2 TMT1A MARCKSL1 ECE2 CCL13 APOBEC3B FOSB CXCR2 FAP CKM CDH3 FXYD5 CPPED1 CAV1 HOMER3 LAYN TRIM13 CCL5 GFOD2 TF PARD3 EN1 IFIT3 E2F7 TRIM6 EFNA5 SIM2 MACF1 ANXA9 PDGFRB MGLL ABL2 RAB29 CAST FHL1 ADGRV1 SLC44A2 P2RY2 ADORA2B PDLIM3 KAT2B RHOV DUSP5 TNFRSF10D PRB3 TGFB1I1 PRSS2 ACER1 COMP CDH11 MYLIP MYZAP HLF ZNF114 CCDC9B NRCAM CXCL11 KLHL31 ABCG1 SLC2A1 SH2D4A TRIB2 PHACTR2 GALNT6 ADGRG6 IFI44 VAV2 ANPEP EBF1 OLFML2B PGCKA1 SLITRK5 MYH9 SNX31 KLHL6 SPRR3 CD38 INSYN1 POPDC3 MAGI3 GABRP STAT1 GAS1 HPGD DLG3 STRIP2 COLGALT1 KCND3 ADGRD1 ITPR2 ACOX2 KIRREL1 SCARA5 KLF10 NFIX E2F8 GREM1 LAMP5 MLPH AHNAK TINCR MAGEA6 EPB41L4B SLC37A1 MYBPC1 ELF3 ENTREP1 SPRY4 MAL A2ML1 HBB PALMD RPS6KC1 CR2 KRTDAP MMP10 VAT1 LMO2 CTHRC1 PTGR1 MCM10 MMP2 SERPINB2 TGFB1 RAPGEFL1 EPB41L4A STON1 GPR161 MELTF RORC CXCL3 PPP1R1A MNDA PTPRN2 SH3BGRL2 IGFL1 UBE2C C18orf54 CRISP2 BMPR1B IL6 ITGB4 CDKN2A SCNN1A PLXNC1 OGN SMAGP GNA14 TMEM38A PCOLCE SH2D1B NMB ATG9B LRG1 SOCS6 CYP11A1 TMPRSS2 COL5A2 TPPP3 CX3CR1 DDX60L TTPAL MMP1 PLS1 EDAR ANGPTL2 SLC16A14 ARHGEF10L PLA2G7 CLIC4 IFITM1 IDO1 TST DBNDD1 AKR1B10 FKBP14 DTX3L ZNF880 KLHDC7B ANKRD35 ADTRP CLEC2B PDLIM7 CXCR4 SHCBP1 IVL TPRN SFTA2 XIRP2 ZDHHC13 IGFBP6 SLC1A1 PCOLCE2 FARP1 NUDCD1 C1orf116 PAX9 TENT5B NAAA LGALSL CCDC80 BCL11B ACOT7 SCN7A ADRA2A NEBL PXN XCL1 GSDME SLC75A1 PSMB2 GOLPH3L LIMCH1 BIRC5 SLC7A11 MERTK LRRC8E SLC16A1 BPIFC C1QA CARD14 B3GALT6 MRPS17 SYNPO GPR171 CNKSR3 ABCA6 LUM MAGEA11 SLC7A7 RDH10 SHOX2 PAIP2B GPR183 OAS3 CDKN2B SLN EGFL6 IL12RB2 VOPP1 HENMT1 ITGA4 PITPNM3 WDHD1 IL15RA EGR3 P3H4 S100A16 MPZL3 COL18A1 BPIFA1 CHPF2 UPK1A TFRC BAX CEACAM6 BOC SOX11 SERPINA1 ZNF532 TEX101 HORMAD1 MAOA BCAT1 CHP1 PRSS27 SGPP2 SNAI2 SLC28A3 SCIN GALNT10 MOB4 EPS8L2 ANKRD22 RAB27B CD1C SYNM LURAP1L TPPP ATP13A3 SCRN1 GUCY1B1 WNT2 CKMT2 SYTL4 GALNT18 MYH7 PLEKHA7 PPARG KRT24 CCL8 GFPT2 APBB2 KRT15 TUSC3 PSMB9 CCDC86 TMPRSS11B SPRED1 UCHL1 CMYA5 ABCA9 SFRP4 CASTOR1 CST1 DHRS9 CD1E IL24 ZSCAN18 ECT2 NEB THBD ADGRF1 IL33 ACVR1 PTHLH DCBLD2 TGIF1 GSTO2 LRRK2 AHR BATF2 ZNF519 FPR3 CALU NFIL3 NR4A3 TMEM125 SERPINB1 CHST2 NDRG1 LPXN USP46 ABCA13 CERS4 NUDT11 S100A7A C9orf152 CLDN23 PARD6B PIK3CD TMEM45A AGRN WARS1 LIPG C19orf33 NCAPH CDKN2AIP CDCA8 CEP15 EML3 NINJ2 STEAP1 SPINK7 SPAG4 PLIN1 MSRB1 SPRR1A CES2 CD207 ST6GALNAC1 SATB2 EXT2 PI3 COL5A3 HAVCR2 RGS1 PARP9 DPT PSMB8 PLP1 CYP4F3 MLIP SERPINE2 MAP3K1 ALDH3B2 SLC6A4 STATH COL11A1 CYP2C18 COL10A1 MMP12 TFF3 FRAS1 TMPRSS11E LTF KCNJ15 CXCL13 PLAGL1 BLM CYSRT1 OCLN KRT75 C11orf96 MUC7 VEGFC ABCA5 BAG2 ALDH9A1 DERL3 PPP4R4 FBXO2 PIGR CNTN4 INMT RNF19B EIF4E3 MEIS1 ERRFI1 ITGAV CRACDL MPP7 P4HA1 IQGAP3 MFAP4 CAVIN2 SCG5 KCNAB1 MAML3 PTK6 FBXL16 PPP1R12B PLK1 LAMB3 USP18 TTN RPS6KA1 SP110 PDLIM2 ABHD14B IFITM3 SOX2 CHN1 COTL1 KRT1 IFIT1 FAM219B MAL2 NAGK LYNX1 PPOX FPR1 ANK2 PANK1 ZNF469 MFSD6 LAMC2 PLBD1 DSC1 CALHM6 FLG TSPAN12 ASTN2 SPINK5 MYH14 TPCN1 MYOC GULP1 ASAP1 MCAM LAMC1 BPIFB1 RFC4 CD69 NMU S100A14 GINS1 ITPRID2 MYO5B TGM3 ISG15 CDC42EP3 NPTX2 RRAGD DRC11 TPD52L1 RFLNB CENPN HSPA2 CXCL16 BAK1 TRIP10 MAB21L3 TM7SF2 F2RL1 ABCD3 NTRK3 HMGN5 TPX2 COL8A1 HLA-B MELK SMPX RCAN1 CHSY3 TIFA EPHB4 CRYM RFK LGALS1 H2BC12 GRAMD1A MSN FERMT1 CRNN CD300A TMED3 CXCL5 SMAD7 ABCA12 PMM1 CD14 RHOH ISOC1 LLGL2 PEBP4 RBBP8 PDIA4 NLRC5 GATA3 LIPH TMEM154 GNLY FRMD4B ADM TEAD2 CLDN7 GBP1 CNTNAP2 LOXL2 CEACAM1 VNN1 ATP12A TRIO RDH12 PLEC ADCY3 BMAL1 COL13A1 IFNGR1 HLA-F VMP1 MBNL3 COX6A2 NOSTRIN BICDL2 CXCL9 LGALS3BP TOM1L2 ATP6V1C1 ANLN CRYAB CYP3A5 MINPP1 KRT7 TCEA3 ITM2A RGS3 ALOX12B CDSN SH3GL3 TAB3 POF1B SMIM3 CIPC WWC1 BNIPL CAPNS2 PROCR NBEAL2 STXBP6 LOX ENDOU PKIB OSGIN2 ALDH1L1 IDNK AOX1 PLEKHG6 HDGFL3 STX2 FAAH2 SLC6A14 RSRC1 KHDC1L GPC6 NOX4 SELENBP1 PDZD2 CENPI CCNA1 MX2 ATP2C1 ZC3H6 SELL C12orf75 BTC GINS4 NDE1 CHRDL1 TGFB2 NPNT SIK1 SLC4A4 SLC13A4 ST3GAL4 ENO2 SCD5 AQP5 ACKR1 DKK1 SNCAIP APOL2 CFH ABCC4 RANBP9 SMAD9 CASK PRR9 FBXO45 AFAP1L2 DHRSX ITM2C PXYLP1 FBN2 SLC27A6 C6orf132 NIBAN2 HSPH1 EDNRA IGFBP3 TREM2 KLB TMEM263 GCNT3 CLYBL GBP5 FGFBP2 MEST ZNF750 MYL3 BMP7 ITLN1 STEAP1B HERC5 CCL18 BMP1 PILRA IKBIP ARHGEF26 STRN PRSS3 CDH19 ANG IL17D PPFIBP2 NDNF NEK2 DLK1 COBL FOXA1 ITGA6 EYA2 LTBP2 GATM HEBP2 GJC1 TLR3 NOVA1 GYS2 EFHD1 CSTA PLEKHM1 NRIP3 IL7R TSHZ3 LOC100507221 TMPRSS11D FOXP2 NELL2 ZNF426 HMGA2 EMP1 ACOX1 LMNB2 FAM117B SLC44A1 G0S2 MB21D2 MAP7D1 TMEM200A CYP26B1 TOM1 TPSAB1 HS3ST1 SERPINA3 RTP4 CCR1 NHLH2 DLX5 IL11 MAB21L4 FZD2 EDIL3 ID4 PCDH1 PLA2G4A CHPT1 ATP1B3 CXCL8 ACP6 SCGB2A1 IFIH1 PHACTR4 GNA12 LPAR3 VPS4B ERF DACT1 LIMA1 DDIT4 WDR53 PAG1 TSPAN6 UBE2L6 LMOD2 HAS3 CCNE2 EML1 PYGM CAVIN3 PTK7 LTBP4 MMP13 NBPF20 KNSTRN TCN1 MAMDC2 FEZ1 MYOZ1 NID1 FNDC5 HCK PTGS2 CA2 TMEM45B ATP8A1 PPFIA1 DMBT1 PPL DKK2 TGM5 CRISP3 IKZF2 PFN2 CHCHD10 CALML3 CDC20 CDK14 ARRDC4 RNF217 GRHL1 SYTL1 WWOX IGF2BP2 WNK4 ANXA11 MAN1C1 TSPAN8 IGSF10 MYH10 FOXM1 MXRA8 IL1RN KRT31 SLC25A23 STK3 VGLL3 PARP12 KSR1 STEAP2 PLAAT3 TMEM254 TIMP1 ZFAND2B PAPLN ANXA1 NRP2 HOPX MYO5A CLEC4E FOS FCER1A TMOD1 PTK2 NCF2 IFI6 SPAG1
Column: DataSheet_4.xlsx-GSE30784diffLab-Genes
Caption: and normal samples, we identified2,393 DEGs in TCGA-OSCC dataset and 2,217 DEGs in the GSE3078**4**  DEGs between OSCC and normal samples in the GSE30784 dataset  Click here for additional data file

Paper: PMC8921988 (part 2 of 2)
